Paper: PMC6089552
Gene lists read by software from the paper's tables and supplementary files (Rummagene). Names were converted to human gene symbols, whatever the organism studied; row order is not kept.

Column: oncotarget-09-31018-s006.xlsx-Supplementary_Table_5_Exclusive-Gene_Symbol
Caption: gene sets were combined to form a single candidate gene list for further analysis (**Supplementary Table 5**)
Genes (60): ABCB8, ABCC1, ABCC10, ABCG2, ATF3, BCL2, BCL2A1, BCL2L10, BCL2L11, BCL2L2, BIRC5, CASP3, CDA, CTRB1, DIABLO, HDAC1, HDAC10, HDAC11, HDAC2, HDAC3, HDAC4, HDAC5, HDAC6, HDAC7, HDAC8, HIF1A, ILF3, KIF1A, KIF5B, NDC80, NUF2, PIM1, PLCL1, RPL10L, RPL11, RPL13A, RPL15, RPL19, RPL23, RPL23A, RPL26L1, RPL3, RPL37, RPL8, RSL24D1, SAA1, SIRT2, SNU13, TK2, TOP1, TOP1MT, TOP2A, TUBA1A, TUBA4A, TUBB, TUBB1, TUBB4B, TUBD1, TUBE1, TYMP

Column: oncotarget-09-31018-s004.xlsx-compound_targets_chip_rnaseq-Chip-seq_derived_EWS-FLI1_targets_Bilke_et_al_2013
Caption: reported targets, we used the chemical protein interaction resources ChEMBL [13] and STITCH [14] (**Supplementary Table 3**)
Genes (742): AAK1, AARS1, AARS2, AASS, ABCD3, ABCD4, ABHD12, ABL1, ACADSB, ACAT1, ACO2, ACOX1, ACP1, ACP3, ACP6, ACSL3, ACTN2, ACVR1, ACVR2A, ADAM22, ADAMTS1, ADAR, ADAT3, ADGRL1, ADH5, ADM, ADO, ADPGK, ADPRM, ADRB1, ADSS2, AFMID, AHCYL2, AHR, AIFM1, AIMP2, ALAD, ALDH6A1, ALDH9A1, ALDOA, ALG1, ALG13, ALG14, ALG5, ALKBH2, ALKBH3, AMD1, AMDHD2, ANKRA2, ANXA5, AP2B1, AP2S1, APAF1, APC, APP, APRT, ARF1, ARF6, ARIH1, ARSK, ATF3, ATIC, ATM, ATP1A1, ATP1B3, ATP2A2, ATP5F1A, ATP5F1B, ATP6V0E1, AURKB, B2M, B3GAT3, B3GNT2, B4GALT1, B4GALT7, BACE1, BAG2, BAIAP2, BCAT2, BCKDHB, BCL2L11, BCL9, BIRC5, BMP2K, BPNT1, BPNT2, BRD3, BTD, BTRC, C1GALT1, C3AR1, CA11, CAB39, CAB39L, CACNA2D1, CACNB3, CALM1, CALM2, CAMK2D, CANT1, CARM1, CARS1, CASP3, CAT, CBX5, CC2D1B, CCN2, CCND1, CD46, CD59, CDC42, CDK17, CDK19, CDK2, CDKN1A, CDKN1B, CES2, CHEK1, CHFR, CHKA, CHPF, CHPF2, CHSY1, CHUK, CLIP1, CLK1, CLK3, CLTC, CNDP2, CNOT1, CNOT11, CNOT2, CNOT3, CNOT4, CNOT8, CNOT9, COG8, COMT, COQ2, COQ3, COQ8A, COX4I1, COX5A, COX5B, COX7C, COX8A, COXFA4, CPOX, CRBN, CRKL, CRYZL1, CSAD, CSGALNACT2, CSK, CSNK2A1, CTDSP1, CTH, CTNNB1, CTNS, CTPS2, CTSC, CUTA, CXCL8, CYC1, CYCS, CYP51A1, DAGLB, DAPK1, DBI, DBT, DCP1A, DCP1B, DCP2, DCXR, DDR2, DDX47, DDX6, DECR2, DEGS1, DGCR2, DGUOK, DHCR24, DHCR7, DHPS, DIABLO, DIS3, DLG1, DLG4, DLST, DNM1, DNMT1, DOHH, DOT1L, DPAGT1, DSTYK, DUT, EARS2, ECE1, ECHS1, ECI1, EGLN2, EIF4A1, EIF4A2, EIF4E, EIF4EBP1, EIF4G1, EIF5A2, ELOB, ELOC, ELOVL1, ENTPD6, EP300, EPHA2, EPHA4, EPHA5, EPHA7, EPHB2, EPHB3, EPHB4, EPRS1, ERBB2, ERI3, ESR2, ETFA, ETV6, EXOSC3, EXOSC4, EXOSC6, EXOSC7, EXOSC9, EXT1, F3, FADD, FARS2, FARSA, FARSB, FAS, FASN, FDFT1, FDPS, FEN1, FGFR1, FH, FKBP14, FKBP1A, FKBP3, FN1, FNTA, FPGS, FTL, FYN, FZD8, GABARAP, GALK2, GALNT10, GALNT7, GANAB, GAPDH, GATB, GCLC, GCLM, GFPT1, GFUS, GGA1, GGCT, GGCX, GJC1, GLB1, GLRX, GLUL, GMPR2, GNA11, GNA13, GNAI2, GNAI3, GNAQ, GNAS, GNB1, GNB2, GNE, GOT2, GPAM, GPC2, GPCPD1, GPT2, GPX4, GRB2, GSK3A, GSK3B, GSN, GSR, GSTA4, GSTM1, GSTM4, GSTO2, GSTZ1, GUSB, GYS1, H2AX, HARS2, HDAC1, HDAC2, HDAC4, HDAC7, HDAC8, HEMK1, HIF1A, HINT1, HMGCL, HMGCR, HMOX2, HSD17B7, HSP90AA1, HSPA8, HTR3B, IARS1, ID2, IDH1, IDH2, IDH3A, IDH3B, IFNAR1, IGF1, IGF2R, IL1RAP, ILF3, IPO13, IQGAP1, IRS2, ITGAV, ITGB1, JAK1, JAK2, JMJD6, JUN, KAT6A, KCNIP1, KCNJ4, KDSR, KIF1A, KIF5B, KMT2A, KRAS, KTI12, KYAT1, KYAT3, LARS1, LATS1, LBR, LDHA, LDHB, LDLR, LFNG, LIMK1, LIPT1, LMNA, LNPEP, LRIF1, LRP6, LRPAP1, LRRC4C, LSM1, LSM3, LSM5, LSM7, LSS, LTA4H, MAGI1, MAP2K1, MAP2K3, MAP2K4, MAP2K5, MAP2K6, MAP3K10, MAP3K4, MAP3K7, MAP4K4, MAPK7, MARS2, MAT2A, MCCC1, MCEE, MCPH1, ME1, MECR, MED10, MED11, MED13, MED15, MED16, MED17, MED18, MED21, MED23, MED25, MED27, MED29, MED31, MED4, MED6, MED8, MEN1, METAP2, METTL2B, MGAT1, MGAT4B, MGMT, MKNK2, MLH1, MPG, MRI1, MSMO1, MTAP, MTHFD1, MTHFD2, MTHFR, MTOR, MTR, MYCBP2, NADK, NANP, NCOA3, NCOR1, NCOR2, NDST4, NDUFA1, NDUFA10, NDUFA12, NDUFA13, NDUFA6, NDUFA7, NDUFA9, NDUFAB1, NDUFB10, NDUFB3, NDUFB9, NDUFS2, NDUFS5, NDUFS6, NDUFS7, NDUFV1, NDUFV2, NDUFV3, NECTIN3, NFKBIA, NFS1, NFYA, NFYB, NLK, NME1-NME2, NME7, NMNAT1, NNT, NOS3, NPM1, NPTN, NRDC, NT5C3A, NTSR1, NUDC, NUDT12, NUDT3, NUP214, OAT, OAZ2, ODC1, OGA, OGDH, OGFOD2, OGT, OMA1, P3H1, PABPC1, PAK4, PAN2, PAN3, PANK2, PANX1, PAPOLA, PARP1, PASK, PC, PCBD2, PCK2, PCNA, PCYT1A, PDCD1LG2, PDE4A, PDE8A, PDF, PDIA3, PEBP1, PER2, PFKFB3, PGD, PI4K2B, PIGL, PIGP, PIK3CG, PIK3R1, PIK3R2, PIK3R3, PIP5K1A, PKN2, PLAUR, PLK1, PLK3, PLK4, PNP, POFUT1, POFUT2, POGLUT1, POLA2, POLD3, POLE, POLH, POLI, POLM, PPCDC, PPM1A, PPM1B, PPP1CB, PPP1R9B, PPP2CB, PRDM11, PRDM2, PRDX2, PRIM1, PRIM2, PRKAA1, PRKACB, PRKCB, PRKCE, PSMA7, PSMB1, PSMB2, PSMB3, PSMB4, PSMB7, PSMC1, PSMC3, PSMC4, PSMC5, PSMC6, PSMD1, PSMD12, PSMD2, PSMD3, PSMD4, PSMD5, PSMD6, PSMD7, PSME4, PSMF1, PTDSS1, PTGER3, PTGES3, PTGR2, PTK2B, PTPN1, PTPRG, PXYLP1, PYGB, RAB1B, RABGGTB, RAC1, RAD51, RAD52, RAF1, RALA, RALBP1, RAP1B, RARS1, RDH11, RDH14, RELA, RETSAT, RGS2, RGS20, RHOB, RIOK1, RMI1, RNASEH1, RNGTT, ROCK1, ROCK2, RPIA, RPL11, RPL13A, RPL15, RPL23, RPL23A, RPL26L1, RPL3, RPL37, RPL8, RPS6, RPS6KA2, RPS6KB1, RPS6KB2, RPTOR, RRM2, RSL24D1, RXFP4, S1PR1, S1PR3, SAR1B, SAT1, SC5D, SCAF8, SCN2A, SCN3A, SCP2, SDC2, SDF4, SDHD, SEC61A1, SEL1L, SEMA6A, SEPHS1, SERPINE1, SERPINE2, SF3B1, SGK1, SGPP1, SHMT2, SIGMAR1, SIRT1, SIRT6, SKP1, SKP2, SLC12A6, SLC15A4, SLC1A4, SLC1A5, SLC20A2, SLC25A15, SLC25A4, SLC35A3, SLC35D1, SLC3A2, SLC44A1, SLC4A7, SLC67A1, SLC6A6, SLC7A11, SLC9A1, SLC9A8, SLCO4A1, SLK, SMPD1, SNU13, SNX17, SOD1, SPHK2, SPTLC1, SREBF2, SRPK1, SRR, SRSF1, ST3GAL2, STARD5, STAT1, STK11, STK17A, STK25, STK38L, STOM, STRADA, SUGT1, SUMF1, SUMF2, SYT1, TAOK2, TARS2, TBL1X, TBL1XR1, TBXAS1, TDP1, TEAD1, TEAD3, TFRC, THTPA, TIPARP, TNKS, TNKS2, TOP1, TP53, TPI1, TPK1, TRAF2, TRIM24, TRMT11, TSC1, TST, TUBA4A, TUBB4B, TXNDC12, TXNRD1, TXNRD2, TYK2, TYMS, U2AF2, UBA52, UBAP1, UBB, UBC, UBE2A, UBE2H, UBE2I, UBE2S, UBE2W, UCHL5, UCK1, UCKL1, UGCG, UGP2, UGT3A2, UHRF1, ULBP3, ULK1, UNC13B, UQCR10, UQCRC2, UQCRFS1, UQCRH, USP7, UTS2, VASP, VEGFA, VKORC1, WWTR1, XPO1, XRN1, YAP1, YARS1, YARS2, YES1, YWHAH, YWHAQ, YWHAZ, YY1AP1
